Paper: PMC5715142 (part 2 of 3)
Source: Rummagene, which extracts columns of genes from supplementary tables. Genes are given as human symbols even where the study used another organism, and not in the table's order.

Column: 41598_2017_17139_MOESM6_ESM.xlsx-Sheet1-Table_S6_The_Relationship_Between_Compound_Targets_and_Other_Human_Proteins
Caption: of the relationship between compound targets and other human proteins are described in Table **S6**  Table S6
Genes (2320): GRHPR, ATP7A, TTC1, FBLN1, GAB1, LSP1, CYP4F2, PPARA, TSC2, COPS7A, TTPA, KRAS, TXNRD3, CRY2, NNT, CCR5, NPPB, ANKRD6, YWHAQ, TKTL2, YKT6, PLAAT3, RUVBL2, MB, PGR, DPP7, CBLB, GCG, DNAJB6, IQGAP2, ACACA, CD28, CPT1B, MGAT1, ISYNA1, ALS2, ATF2, MCCC1, AMPD3, WARS1, HNF4G, BCAT1, PKN2, PAK6, STRAP, DBT, CD5, ARHGEF25, ALDH1A3, VTN, IDO1, DHRS9, DNMT1, PRUNE2, VANGL2, FOXO4, SUOX, EFNB3, PRKAR1B, NR1D2, PRL, GANAB, LDHC, TBXAS1, CCNA2, PGF, TPT1, CSNK2B, NFE2L2, UGT1A4, COMT, SLC35B3, HHEX, LGALS7, GNPDA1, FKBP1A, SNRNP70, CFB, PDK1, RAF1, CDC25A, SOCS1, ADAMTS9, NSDHL, CYP17A1, AHCYL1, CLPS, ASAP1, MAOB, PLCE1, GGCT, SARNP, BCAS2, ZDHHC7, ALOX5, CA1, GATM, HEXB, STAT5B, DDX6, NADK, SULT1A1, HDAC10, SULT1E1, NOS2, CYP2E1, WIPF1, HSD3B1, KMO, LCT, PGK2, BBC3, CDKN2D, PIM1, GAA, SAT1, MAPK8IP2, AGA, AHSP, POU3F2, GRPEL1, ALDH1B1, GNGT1, PTS, ITM2B, PDE6D, TAT, TPI1, SELE, DPYD, STRA6, INSIG1, ALDOC, ARF1, CYCS, INPP5A, NCK1, HDC, ALAS2, STIP1, GTF2H2, PC, PSMC3, ABCB8, PITPNA, RPE65, COX17, ARHGEF11, GPC2, TSC1, ADCY5, MAP3K7, METAP1D, RAB9A, LIPE, GABARAPL1, CTSL, GIP, FCAR, PSAT1, BCAT2, KITLG, IL1B, SRPK1, BLVRA, PTGES3, ANGPT2, UBE4A, DLG4, PRKAR1A, SNRPA1, MALT1, CDC16, AKR1B10, SIRT1, ABL1, TIRAP, ADCY9, TPMT, GPS2, AMY1C, ALDH2, AR, CCNA1, VCL, NRG1, PON1, ACAA2, MAT2A, GBA1, PLSCR1, RFC3, IL32, NME4, GLDC, NR3C2, UROD, PRDX6, ARHGAP35, FAH, TRAPPC2, HAGH, SMAD6, MGST3, CHD4, HLA-F, DCP1B, IRF7, RAB3IP, AMPD2, BRAF, TOPBP1, MYH14, BPNT2, ITIH4, EXOC2, ISG15, ACAT1, FGF6, LDHB, PRKN, SPR, CSF2, CBS, GSR, TRAPPC10, RANBP1, CDH2, SP100, ACADSB, HSPG2, CCND2, AHCYL2, PLCB2, TCP1, CLEC4M, PDCD6, AP4E1, PLA2G2A, INPP1, NPSR1, GRB10, ARG1, DNMT3B, STARD4, SQLE, ANXA5, HCCS, VDAC1, EEA1, NT5C2, CHORDC1, ADSS2, ITSN1, COX10, PKD1, CYP11A1, CYP2C19, PAX3, RAPGEF3, EXOSC6, AMDHD2, GSTP1, IL1RAPL1, SDHA, RYR3, CASP3, NR2F6, GOSR2, CCND1, CD8A, LAP3, PTGIS, GGA3, UGT1A9, PPOX, TKT, MORF4L1, SHMT1, OAT, ATM, MLLT10, GUK1, OASL, PSEN1, CXCL11, CCNE2, MBP, PDHB, TGFBR3, APOB, NR1I3, RAB1B, ESR2, MED1, SUSD2, CHD9, RAP2A, LONP1, CYP1B1, HRG, MMP15, NF1, TRIM24, C6, BPNT1, XPO5, XRCC6, HK1, CDKN2B, HSD17B3, PLCG1, STUB1, DIS3, DHFR2, RNF14, GPX2, MTOR, AKR1A1, MET, KNG1, DHCR24, DGCR6, GLRX, PIK3CA, PRKACB, GLB1, SERPING1, UBA2, GSTA3, RBP1, TPH1, CARHSP1, UGT8, PFKFB1, GNE, GLTP, HSPA1A, SRPK2, IL12B, NET1, SLC2A4, CUBN, GALE, TREML2, DNAJA2, CP, CHRD, GTF2H1, RICTOR, CYP2A6, PRDX1, KHK, QDPR, RABGGTB, FABP5, IQGAP1, TRIM29, PCBD1, CDC34, VEGFB, PXN, SND1, HIF1AN, CST3, RHEB, MAOA, FGF9, PDE4B, MC1R, GCK, FUT4, PAX6, LTA4H, PRPF4, MDH1, C5, RASA1, SMG1, FAIM2, CREBBP, GCC2, CSK, CCN2, GOLGB1, TSHB, PNMT, PSPH, GSTK1, SELP, MAP1LC3A, CYP4A11, ACOX1, BMAL1, LSM6, TMPRSS2, SLC25A37, CHST13, DHDH, SIN3A, CXCL9, TGM2, RFK, VEGFA, CDKN1B, UGT1A1, PCMT1, RRM2, MYO1C, PYGB, MAPK8, CYC1, PDIA3, LTB4R2, TNFRSF1B, REN, MNAT1, PIMREG, FPGS, KSR1, PNPO, ACAT2, BIRC2, BCL10, PPARD, RHOBTB3, NDST1, TRIM9, MAPRE1, GNG2, MMP14, LEO1, NME2, ST6GALNAC4, CYP2J2, CYTH3, CASP1, LPL, TNNI2, PLCD1, SERPINE2, CYBA, METAP2, CACNA1B, HSD17B4, APOC3, EGR1, PTPRR, THADA, MTR, PLA2G15, ACP1, ENO4, NMT1, PKN1, NADSYN1, HADH, PRKCZ, SULT1C4, DUSP16, AP1S3, MAPK3, EIF2S3, EGF, H3-4, CPN2, TRPV6, CTSB, TBC1D13, CALML5, EPS15L1, HGF, PSCA, EFNB2, RAPGEF6, BMP7, PGK1, FST, NR2C2, USF2, HPGD, SC5D, TXNRD1, NPPA, PIK3R3, ECHDC1, IGLL1, ABCE1, GHR, MTHFD1, TREM2, ENPP2, AMT, DPP4, STARD6, ACAA1, GNPNAT1, BRAP, H3C15, CTNNB1, DPP10, EPHB4, TACC1, TLR4, DCTD, PANK4, DBNL, TLR2, CENPF, SRSF3, ADIPOQ, BMPR1B, MMP13, BAD, SPOCK1, OGFOD2, ADCY1, NRG4, A2M, YWHAH, MAPK14, CACNA1C, KHDRBS1, FCGR2A, RAB11FIP2, DUT, DECR1, GSTM4, GALM, LAT, SACM1L, CPT2, C3, PANK1, TFPI, ITGA2B, GSTA1, FGF2, CLC, ENTPD3, B3GALT5, KLF15, RORA, POLG2, PTGR1, COX11, CYP7B1, SAA1, CDKN2C, BCAN, MIS12, IRF3, CYP2C8, HPRT1, AFDN, RAPGEF4, IRS2, EFR3B, SLC4A8, NGLY1, PHF12, BAG6, HSPD1, DPYS, USP53, TYMS, DAPK1, EPHA2, MEF2D, MTTP, PPP3R1, SNRPE, MLST8, NAPRT, ANXA6, F12, PCCA, IMPA2, GAPDH, RXRG, CDC37, DOCK1, GRPEL2, IARS2, TNNC1, PTER, E2F1, PPID, TM9SF2, TRAPPC4, PIAS1, SRSF6, STK11, MECP2, ABCA1, NMNAT2, GSTM3, GSTM2, SRD5A1, PRKDC, PDE1C, MAPKAPK3, TYROBP, MMP2, LGALS3BP, GLP1R, NGFR, CCL5, PAFAH2, CTSF, CUL3, NADK2, TP73, LDHAL6B, EXT2, CDH3, ITPKA, UBIAD1, ALDH3A1, ABCB1, GLO1, RAB11FIP4, PSEN2, WAS, TRIM67, CES2, FTCD, H3C1, LRP5, SPOCK2, PSMD8, AKR1C3, MDH2, MTRR, CDCP1, ANG, ACTA1, SP1, HLA-DRB1, NMNAT1, UGT2B11, DNAJA3, BMPR1A, PLAT, RPL11, CCL11, CYP1A2, MSMO1, DHDDS, DHODH, GSTM5, REG3A, DVL3, ACOX3, HAGHL, FCAMR, AKR1B1, PAPSS2, FGFR2, SLCO1C1, MDK, ALOX5AP, OXCT2, VPS41, ICAM1, ACSS1, BLVRB, TYMP, XPOT, YWHAZ, PI4KB, PIK3C3, TCL1B, BCKDHA, RORB, AURKC, PLK1, RAE1, RSAD2, PKLR, NRAS, RIMKLA, PLCD4, TTR, HDAC2, TAGLN, CD209, MSH3, CELA3B, CCN1, PLAU, CD300C, CRP, TRRAP, TAPBP, IARS1, CARM1, SRM, EFNA5, AMACR, GLUD1, NPR3, BHMT, MSN, MT1H, MAN1B1, HKDC1, BCO1, CHURC1-FNTB, RARA, PAFAH1B1, PARL, PAPSS1, CYP2D6, FLAD1, THBS1, CCR4, AKT2, STMN2, GMPR, XRCC1, CYP3A5, ME2, TYK2, CDC20, S100B, GLRX5, IL4, UBE2I, RORC, ATP5F1B, POTEI, CXCL10, ATP7B, RTN4, RIN1, AGT, ATP6V1H, RRM1, CCL2, ALDH7A1, CD3G, ARPC5, OSBP2, MAG, CYP11B2, VPS39, CPB1, SNRPG, ATP2B4, NCS1, ADAM33, CPT1A, ERVW-1, ST6GALNAC3, MTCH2, ACACB, CRABP2, NOSTRIN, HPGDS, VDR, PSMB5, SMARCD3, G6PD, IAPP, AMPD1, CD3D, EIF4EBP2, TNC, KIF26A, UBE2Q2, F7, DNAJA1, MAPKAPK2, CDK7, NT5C3A, BID, PLXNB1, GDI2, TP53BP2, SRSF1, PRPF19, FUS, LPIN1, SF3A3, C1QBP, PTPN7, PLIN1, PEX5, CSF3, ARSA, MSH4, TGFBI, HSD17B6, PHF11, PPM1K, MMEL1, NDUFB3, ARFGAP2, CREB1, CHST11, ICAM2, F3, RCC1, LALBA, RABL6, NR1H3, TRAPPC3, ST8SIA6, AZGP1, S100A10, SLC26A6, RHOG, BCR, LTC4S, MEF2C, LY96, BAK1, SUGP1, MON2, OMA1, PPP5C, ARMS2, POLI, HLA-DQA2, SLC38A5, GMPR2, CPOX, CTSA, AHCY, GSTT1, SKP1, BOLA2B, DUSP6, GPC1, EDEM1, UGT1A8, TAC1, TNNI3, BPI, ATCAY, PRKAR2A, NR0B1, CD1A, CDK5R1, INS, PRSS1, RARS1, ENTPD1, RELA, ST20-MTHFS, GMFB, MAP2K6, MSH6, YY1, MX1, WIPF2, NMRK1, MGAM, IGF1R, PPP3CB, SMAD4, RBL1, MMP1, FH, GSTT2B, PLD2, SCYL2, PDHX, PTGES, RAB11A, BLNK, AGK, PDHA2, AGXT, CLSPN, HSPB3, UPP1, SELL, EFNA1, BAX, CLOCK, PGM1, SBSN, MCEE, TTC12, ATOX1, C1R, ATP6V0C, PIK3CD, SMAD7, DNAJB11, TEK, NFX1, GPC4, CADPS, CTSV, MAGOHB, FPR1, FOS, LGALS1, UBE2D2, CEP192, BIRC3, CAP2, TLR3, MAP2K2, BECN1, EP300, NISCH, VAV1, CCR1, RPS6KA3, CHIT1, ADAMTS3, MYBPC3, ADAMTS12, NR3C1, HADHA, PML, MAP3K1, HPN, TXN2, NEDD9, SARDH, TGFBR2, UCKL1, FADD, LSM2, FURIN, UCP1, JUN, THOC1, USP32, AP4B1, NFATC1, CHI3L2, DUSP10, S100A8, C9, CSNK2A1, CES3, IGSF11, PDGFB, NRIP3, IVD, ZNF423, MAN2A1, UFC1, RXRA, HAO2, SRSF4, ST14, MLC1, ZDHHC3, DBH, TMEM18, ACAN, PRKCE, ARSH, GALC, PLA2G3, HRAS, CDK2, PHKG1, ARSK, CALM2, PTH2, FDPS, CEL, DOK1, TFDP1, WRN, EEF1B2, PRDM1, CAD, GC, TIMP4, PDE5A, SERPIND1, CDH8, PPP1R2, GGT1, BMPR2, SLCO1B1, SNCA, CCR3, PPIA, PCK1, CD36, PRKACA, CDC25C, NME3, CDK9, DIABLO, TAP2, PDSS1, MRPL3, XPO1, HINT1, CSNK2A2, TCN1, ESRRG, HDAC9, SHC1, CHRM4, TGFB2, KIF2C, SERPINB13, KDR, PPP1R8, ALDH3B2, MLLT1, RGL2, CHIA, MYB, RAP1A, FBP1, ASS1, ARRB2, ESD, SPN, CSNK1G2, ACADS, JUND, CYP2A13, MYD88, SORL1, DCXR, APAF1, SAP18, BIRC5, PLA2G12B, BUB1, PLG, ALDH1A1, SETD7, SLC49A4, NAXE, DOCK2, SLCO4A1, TCF3, CDIPT, DHX38, IFNGR1, PTGS2, NRP1, MON1A, CDH5, IGFBP3, PPARGC1B, SNRPA, FOXO1, MMP16, PSMA6, HSD17B7, NCOA6, PTGES2, TNIK, CD2, DFFA, APPL1, TRIP10, ARF4, SDS, NCOR1, ADCY7, NRG2, CST4, BNIPL, SSRP1, ERCC2, NT5M, HSPA8, LPCAT1, DDC, CYP2C9, UGCG, EGFR, TIAM1, FDXR, ZRANB2, UGT1A7, UBC, OGDH, EIF4EBP3, ACSS2, PIK3CG, SERPINA6, SPTLC3, SPP1, IGF1, SMAD5, PLAUR, BUB1B, HIVEP1, APC, TAF10, LDLR, SLCO1B3, JAK1, FABP7, HMBS, MAPK12, IL17A, LCN2, PPIG, ADSL, KIF20A, AGFG1, UGT2B7, NOS3, SNX9, BAIAP2, TUBA1B, DMGDH, KAT5, LARP6, ESPL1, PNLIP, PLA2G12A, TPO, SPSB1, PLA2G6, FGA, ARL5B, PPARG, BDKRB2, CMPK2, ARSJ, TNFSF11, UTP14C, USP34, NCF2, AK8, STAT3, CAV1, C1QB, GFPT1, IGF2R, CS, HNF1A, YARS1, PPP1R12A, PPP1R1B, SMARCA4, EDEM3, SUPT3H, QPRT, FGF8, MAGOH, LGALS9, CD3E, GNB1, TGFBR1, RIMKLB, G6PC1, PARK7, GCA, PARD6G, ENO1, PTEN, NDEL1, LOX, AMY1B, PARD6A, TGM3, NT5C, SELENOV, TGFB3, MDM4, MKNK1, KCTD15, THOP1, PYCARD, ACLY, DNAJB1, FABP1, TNNT1, ARFGAP3, STAT2, PAG1, PPIE, MAP3K5, HIBCH, ADAM17, PNP, PGGT1B, GSAP, THBD, PRMT6, CELA3A, MED19, CTSG, GCLC, PTK2, RALGDS, FAS, TRAPPC5, C2, TOR1A, NR1I2, SLC26A2, NAGK, C7, DDA1, PMEL, DSP, PPAT, NFKB1, NOS1, NRIP1, MMP28, CYP3A4, MTHFD1L, MMP19, PRKG1, GAMT, SHC2, CYP11B1, MAT1A, RAB25, SUMO1, ARHGEF7, MAX, LDLRAP1, RUNX3, GSTA4, SLC6A11, GPC6, RBP4, GTF2H3, MT1X, MYLK, IFI30, ADCY6, ABCB11, ACADM, NEUROD1, ALB, SNRPD2, PRDX5, COL10A1, GMPS, EFNA4-EFNA3, BABAM2, GALK2, CARD11, IL2RA, UMPS, SI, PNRC2, EPOR, CD4, EIF4E, TREML1, AMY1A, CD79A, MAP2K1, MSH2, EXOSC1, GP9, CCNB2, ARHGDIB, GALK1, KIAA0319L, TIMP1, LDHA, IRS1, ST3GAL1, MTAP, CFP, UGT2B17, SOS1, MAP2K7, ZFYVE19, AKAP1, SRXN1, PARP1, GNRH1, ALYREF, PGM3, CYP4F3, NME1, APOA4, SDSL, APOE, TRIM25, DCC, NPPC, CDC42, PLCG2, GP1BA, FGG, VWA5A, FXYD2, RABEP1, TYR, BNIP2, FDFT1, PIK3R1, IMPDH1, STS, COL5A2, AK2, RPS6KB1, SDC4, PRRX2, EPS15, HCLS1, BUD31, NR1H4, KIR2DL1, THRSP, BCHE, MANEA, MDM2, CCS, IFIT1, APP, ARHGDIA, SPARC, B4GALT2, CHEK1, PDE1A, SIRT5, C4A, ITPA, ADH1B, STAT1, RAN, PRDX2, RNASE3, ASAH1, CDC25B, MTHFR, PAK5, STX6, NLRC4, ERG28, SDC1, FOXP3, SLC6A4, ABCA12, HSPBP1, CTPS1, ARSI, HMGCS2, PLD1, HSPE1, PDE3B, RPTOR, COL1A2, CCNT1, AHSA1, C1QA, ERBB4, MARVELD2, POSTN, CMA1, PTGS1, PDGFRB, GGT7, GBE1, TBC1D4, VPS16, PGLS, PLA2G10, SPINK5, INPP5K, AURKB, NOTCH3, IDO2, HGD, USP6NL, SYK, LTF, PTGDS, CDH11, CRK, AGL, AOC2, GRB14, INSR, IFIT3, VEPH1, SPI1, AIF1, F5, NOG, RAB5B, ING2, CHUK, ATR, PLA2G7, DOK2, BCKDHB, CYP7A1, FOXA2, ROCK1, RAD51, PFKP, ALDOA, ILK, TPX2, CPN1, SBDS, AURKA, C1S, UGT2A1, KPNB1, MAPT, SERPINH1, F13B, ANXA2, GSTM1, RPS6KA2, BIRC7, MED24, CMPK1, NCK2, MON1B, MAPK13, PIN1, AIMP1, NFATC2, DTYMK, FGF7, CRYAA, PPP3CA, ARHGEF12, PIP, GSN, HSD17B11, CALM3, RPL5, GP1BB, CYP1A1, UBE2D1, ACVR2B, DCN, BCL2L11, ETS1, MAD2L1, UROS, PIK3R4, EDC4, MYO5A, AKAP8, NCSTN, HPSE2, ST8SIA1, SUMF2, KIT, ALDH1A2, FKBP8, ENTPD8, GGCX, NUDT12, MEF2A, CYP19A1, VEGFC, IPMK, GRB2, IL3, SHMT2, MMP9, ANXA4, NPR1, ANGPT4, ALAD, FGFR1, FNTA, CD226, TRAPPC8, RPS27A, ARG2, AXIN1, ESAM, CES1, PATL1, ZHX2, CARD8, SERPINC1, UGT1A3, ESR1, RRAS, NR4A1, KAT2B, MYO5B, ATG4B, PDX1, ITPR3, SERPINF2, EIF4A1, IFIT2, HK3, FKBP1B, BRIP1, SOCS3, HIF1A, LRP6, HTR7, GART, TPH2, SLPI, IL2RG, CPA3, EEF1D, SCNN1A, BTK, CYP26A1, NSD1, BTAF1, SOD3, CYP2B6, CFTR, BSG, POTEE, GYS1, CES5A, APOA1, NCOA1, PRKCSH, THOC2, IL10, U2AF2, MTHFD2, SGSM2, LSM4, SERPINB1, ACVR2A, XRCC5, MYOD1, CSTA, SF3B1, PRKG2, HDAC6, ZAP70, DVL1, ITGB2, RPS13, FLT4, EXOSC4, ALDH18A1, CDA, DUSP1, PTPN1, PRKCD, IGF2, CFD, CAMK1, EXOSC5, NPY, TUBA4A, MBD1, USP7, HTRA2, KYNU, GH1, FGF17, CCDC22, RIPK4, PCNA, HDAC1, ENPP3, STARD5, RTKN, HSD11B1, RANBP2, AKAP13, COASY, PLEKHA4, HLA-DRA, TUBG1, NFKBIA, NID1, HLA-G, EPHX2, SOD2, MIF, GOT1, GNS, JAK2, CAT, KYAT1, ITGA9, ENPP4, LCK, COPS5, CRKL, UPRT, SOD1, POTEF, GPC3, SPINT1, GDI1, SMS, TFDP2, EIF4G1, MT-CO2, SNAI1, PDXK, TRPM8, PCTP, SLC26A4, PABPC1, REG1B, F8, STARD3, CXCL12, SELENOS, HLA-DPA1, LDHD, ASPA, AKT1, BST1, PFAS, ERCC3, THRB, EDEM2, VWF, ME1, MAPK15, SUPT5H, EDC3, ATIC, GSTO1, LYPD4, ADH7, SRPRB, EIF4G3, HDAC3, NDOR1, SCARF1, QPCT, IRF9, F11R, ABCG8, TXNRD2, USF1, GDA, TLR8, CD247, ITGA2, CXCL8, SERPINA3, ANPEP, CD1B, F10, SLC27A6, UPP2, KLK2, LGALS3, UBXN11, ARSD, ITPK1, ORMDL3, RDX, IDI2, AMBP, CES4A, AKR1D1, YWHAB, TBX22, ACSS3, SPOCK3, PFKM, LTA, MLLT6, GTSE1, MMP8, ACP3, AFMID, EIF3K, LSM7, NLRP1, GYPB, RXRB, CDK6, FGF1, GM2A, ADH1A, TPM1, TNPO1, FZD1, CRYZ, EIF2S1, YWHAE, GAPDHS, METAP1, AMD1, FGB, SOCS6, FAN1, ALDH3A2, SERPINB6, VASP, TRAP1, OLIG3, RRS1, PANK2, LRP1, DAB1, BACE1, TRIM21, EXOSC3, POLR2A, SRR, CYTH2, SLC45A3, APIP, TOP1, RBBP4, OMG, PARD6B, UAP1, F2, MAPK11, CPE, FABP6, HNF4A, PAICS, ALAS1, TUBA1A, CXXC1, MYO1E, SLC35B2, CLIC1, HPD, ASPNAT, CDK1, FGF10, DHX8, CDK5, TGM4, LDHAL6A, UCK2, DNASE2B, ZNF347, CTRC, KIF18A, ITGA4, BCL6, AKR1C1, PRPS1L1, TXN, XIAP, GYS2, NAGS, RACK1, SLC30A2, DCK, IKBKB, PARG, NPR2, GSTO2, MSH5, CPT1C, CDK12, COL18A1, AMY2B, DOCK11, ACTN1, HEXIM1, MYH6, ITPR2, AOC3, SLC4A7, ALPI, CPLX3, CTSK, GLYAT, HNMT, CTSS, DDX39B, TLR7, HP, PTPN11, ARFGAP1, LINGO1, PMPCB, NQO2, LYST, PROC, GPC5, SLC9A1, INPP5J, FOXO3, STAR, FMOD, ARHGEF6, HSP90AA1, ADRA1B, CASP6, SEC63, CDC5L, COL14A1, FTMT, ABHD14A-ACY1, MAPK8IP3, JAK3, VPS33B, DLAT, TGFBRAP1, PPARGC1A, HSPB2, AXIN2, SKIL, SFXN1, CD300A, NCOA2, EPX, DCP2, THRA, CLEC5A, PLEKHA3, CD38, RABGEF1, RUNX2, UBE2M, EHHADH, CTNNA1, CASP8, SEC16B, ADAMTS4, CBR1, ABI1, CTSD, PRKAR2B, RARB, UGT1A5, RARG, MCF2, SERPINB2, CLPX, SGK1, RAB9B, TRAPPC6B, FOSL1, CALM1, MYC, CLU, FGF3, POTEJ, CBL, IMPA1, ALDH4A1, HADHB, GSTZ1, SNCG, GCKR, PRDX3, MT1G, C4B, B4GALT1, UBE2Q1, PLIN3, RBSN, NRF1, CTRB1, ITPR1, NR4A2, PHGDH, SELPLG, SULT2A1, PPCDC, FN1, NCAM1, STAT5A, GSK3B, MVD, CENPA, ENO3, TFPI2, PPP1CC, TP53, SHBG, PPP1R12B, IRF1, ADA, TIMP3, NR2F1, TF, POLR1B, ARAF, LSS, ADAMTS14, CANT1, FGFBP1, ATP5PF, SH3BP5, FAP, FRAT1, PYY, GNPDA2, MAP1B, RNH1, GCLM, NR0B2, JUP, PAOX, F2R, BCAR1, GPI, SAT2, PPCS, KCTD7, EIF4EBP1, SERPINE1, ACTA2, CLPB, NOTCH1, HBD, PKM, CYTH1, RANGAP1, SERPINA1, NFATC3, RAC1, TNK2, ADCY4, GAB2, ATP6AP2, IGFBP1, GTF2I, ERBB2, APOA2, BAG1, EDN1, EPRS1, SPINK1, CDKN2A, CHAT, RYR2, MME, SLC4A2, ENO2, C8G, SLC31A1, KIF11, ST3GAL5, SMAD9, LEP, TSPO, IL18, TGFB1, EXO1, GSTA2, SERPINB4, OAS3, RAC2, TADA3, PAK1, ROCK2, YWHAG, AFF1, HLA-DPB1, FNTB, DNMT3A, RAC3, NMD3, TUBGCP3, RB1, ADCY3, CNNM1, AK4, RHOC, RO60, TARDBP, YME1L1, GNAT1, TK1, FTH1, FARS2, IMPDH2, GNMT, ARID3A, HK2, MMP3, IL6, FABP3, TXNL4B, HEXA, ACSL1, GSS, SLC4A4, PGAM1, PTPN22, CLEC1A, SPSB2, PHOSPHO2, HDAC8, ARHGDIG, SEC14L2, GLCE, MPI, HSD17B1, UNG, MLH1, PAK4, REL, GLRX3, UNC93B1, SORD, ARSB, BOLA2, VCAM1, PRC1, ETFA, NCOA3, HMOX2, AGXT2, MAPK1, STAT6, SIRT3, GGA1, ITGB1, FOXD3, RRM2B, ACE2, ARFIP2, CD59, GGPS1, LCP2, SMOX, IDI1, ADAMTS7, SELENBP1, GBF1, ORM1, SUFU, EIF4A2, LPCAT2, BCL2, ITGB3, HMGCR, TNFSF15, NDUFS8, GP2, CRAT, F2RL2, FGFR4, APRT, FRS2, EXT1, RPS6KA1, KLKB1, DAO, HSP90AB1, PLEK, CDH1, AK1, WARS2, VPS33A, ODC1, RNASEL, BMP2, BCL2L1, MYCN, AANAT, POLR2B, TALDO1, TNNT2, CDKN1A, CHRM2, CLK1, ALDOB, OGA, PDE10A, GOT2, DUSP4, PHLPP1, CASP9, TTN, CCNH, TLR9, PSAP, MAT2B, GEMIN4, ME3, ALOX12, FECH, PRKCA, CTNND1, FBP2, PIGR, B2M, RYR1, MAP2K4, NCOR2, AP1G1, TGFB1I1, WNT10B, ARL5A, NR1H2, CCR2, UGP2, SLC37A1, AOX1, ENPP1, LGALS7B, CSPG4, SLC25A18, TAB1, DOT1L, PRSS3, TSHZ1, BRCA1, HLA-DRB5, EPB42, CAMK2D, GZMB, ITGAL, CASP7, FXN, PIK3CB, SLC26A3, VPS37B, SETD1A, NAGA, CA2, TAP1, NNMT, CCND3, ADK, IL2RB, C8A, FCER1A, NPAS2, FCGR1A, KLK3, MITF, UTP14A, ELANE, FLT1, EZR, RBBP7, BCDIN3D, EXOC6, B3GAT1, SAMHD1, CPS1, PAH, ECHS1, PAK2, OS9, RPL23A, UGDH, CHST14, CLPP, NOD1, LYZ, RNF20, MAP2K3, ITK, SMAD3, CCNB1, MVK, FARSB, IL5, TP53BP1, PADI4, ASL, APCS, TH, EFNA2, SPOUT1, AHSG, GPX1, GCH1, PGD, SMAD2, RHOA, HSD3B2, XRN1, PFKL, TMEM132D, GCDH, CYP3A7, HTD2, ACVRL1, MLLT3, ACE, HTRA1, H6PD, ARHGAP1, EFNA4, FGFR3, KCND2, RER1, IL4I1, FKBP5, PSENEN, CTH, F9, MAPK10, CAPN6, FGF23, ELOA, ANGPT1, WASL, MAN2C1, GUCY2C, RAB5A, OAS1, PSMB8, ADCY8, PRKCQ, AFF4, FABP4, TBXA2R, SUMF1, BAG2, PFKFB3, ACTN2, C8B, PLK3, GP5, SUV39H1, AGMAT, PDHA1, NMNAT3, ADAMTS13, MAPK7, TRAPPC2L, ALDH9A1, AMY2A, NOD2, LGMN, MAPK8IP1, VEGFD, KCNC1, SLC4A1, LRP2, GALT, PDE4D, UNC5B, CCNE1, IGLL5, ISG20, ABCC3, TRAPPC1, F11, NR2C1, CEBPA, RNASE2, FYN, SPINT2, S100A9, ARNT, FTL, DHFR, ADSS1, C1QC, CD44, KALRN, HAO1, HSPB1, PIK3R5, MMP7, BRCC3, HNRNPA0, NT5E, EPHX1, LSM1, ADAMTS6, CHST6, NQO1, HCK, GPX3, MS4A2, WWOX, ACVR1, MED26, F13A1, AKR1C2, ITGAM, GBGT1, NABP2, FCER1G, COLQ, ARHGAP29, SCO2, DDOST, SLC25A20, SSR1, TIMP2, ADCY2, TNNI1, SH2B1, ARSF, EXOSC2, HMOX1, DERL2, UGT1A6, NME1-NME2, IL2, RHOB, CENPC, SETD1B, RND3, PDPK1, ADRB3, SREBF2, SRC, SLC26A1, HMGCS1, SLCO1A2, LYN, SUGT1, MMRN1, RAB11FIP3, PGP, SCN5A, CXCR3, CLASP2, NXF1, PTPRC, CD40
